Paper: PMC2955683
Source: Rummagene, which extracts columns of genes from supplementary tables. Genes are given as human symbols even where the study used another organism, and not in the table's order.

Column: 1758-907X-1-17.nxml--Gene_symbol
Caption: this cluster is shown in Figure 2B. In this cluster, the motif found for miR-4**1**  MiR-410 low accessibility targets containing the motif UGUAUAUAUFAM120CC14orf102NRIP1DGKGRAI1MCAMSTARD13CELSR1ZC3H7BNDST1FZD5HACE1TECPRRX1
Genes (14): CELSR1, DGKG, FAM120C, FZD5, HACE1, MCAM, NDST1, NRDE2, NRIP1, PRRX1, RAI1, STARD13, TEC, ZC3H7B
